Source: Rummagene, which extracts columns of genes from supplementary tables. Genes are given as human symbols even where the study used another organism, and not in the table's order.

Genes (965): TIMM17A, ASB8, SEC61A2, KLRD1, APLP2, ICAM3, GORASP1, ARHGEF12, BBS7, TRAPPC8, DDO, THBD, RFFL, IFI27, POLR3A, PAPSS2, ANKRD42, ABCA10, ANKRD10, ARSK, SDHAF4, ARFGAP1, GRK4, CDON, GNPDA1, SLC35E3, TMEM254, DTNA, CATSPERD, RHOB, TMEM176B, TRAPPC3, GSTZ1, SPTLC2, SIRPA, POLE3, CCL16, PIGZ, ALG1, HMOX2, MYO6, NAT14, CHD4, ANXA8L1, IVNS1ABP, MVK, ALS2CL, SLC30A2, LPAR1, CILK1, CNDP2, SLC16A5, CEP162, AMDHD1, SLC12A2, ISM1, CFAP46, ELAC2, MMP25, ZMPSTE24, SYNE3, SETX, NOP14, CROCC, SPESP1, PRKAB1, MTUS1, PSMD1, OSBPL5, KCTD5, LRRC8C, ZFP28, C1GALT1, PIK3R4, LPIN1, CD44, IRF6, RPS6KA5, ERAP1, PSMC1, GOLIM4, TMEM131L, NFRKB, CCDC38, CRTAP, PIEZO1, STK24, STXBP6, STARD7, ITPK1, SLC1A2, CCDC30, FBF1, PRKAG3, NIPAL3, EEF2KMT, ZNHIT3, POLDIP2, ATIC, CNGA1, ZC3H8, AOX1, SPG11, SLC28A1, EPS8L1, MORN4, ZFAND1, LRCH3, MYO1D, SLC29A3, LTA4H, LY6E, CDPF1, FBP2, TEX12, TIAL1, HES2, ENDOG, POLR2D, HEBP2, HPSE, EIF2AK3, CMBL, TMEM71, ANAPC15, ACOT13, PLPPR2, PFDN5, TNS3, RASSF2, SOCS6, GPR39, TSPAN17, CCDC28B, ATL3, TTC39B, ALKBH1, SKIL, CIAO3, CCDC170, LZTFL1, MTARC2, FCSK, LRRC61, TIFA, ZNF830, PNLDC1, TAP2, HS2ST1, CTNND1, YARS2, SYK, RTN3, NBEA, SNX30, BPTF, SEC22A, ADGRA3, ZNF784, EML5, CCDC159, GPRC5B, KIR2DL5A, NUCB1, P2RY2, DUSP12, VNN2, VIPR2, PLEKHA2, TANC2, POLR1H, CCDC17, LYPD5, SLC35B4, IFI27L2, ABO, CCDC93, PFN2, EPS8L2, PTK2, PRR16, ARL16, TDP2, SLC39A9, ENTPD4, NEFH, CCNL1, DUSP4, MUC16, CD46, SYNE4, PLA2R1, EPB41L3, TMED10, ACBD6, UNG, GPR160, CDC42BPG, CINP, ADD3, NFKBIL1, DDX24, ERCC6, QSOX1, MTMR9, ZNF770, NHLRC1, TMEM177, KDM5B, AMOTL1, SLX9, C8G, DUSP28, FCMR, PTMS, RAD51D, LYNX1, NAGA, AQR, CIZ1, TMEM25, ARHGAP35, FCGR2B, LYRM9, STOM, STYK1, TIGD7, MRPS25, ZNF235, CFH, RPP14, MAP3K1, PLCE1, CAST, SCYL1, RUNDC1, F2RL1, GUCY1A1, ANXA5, B4GALNT3, GDPD5, CPLANE1, PIGV, STRADB, NT5DC3, ACAD10, ABLIM1, USP24, SH3BP5, ADGRG1, EEF1A1, ATP5MK, NOL12, CDK5RAP2, CITED4, PTGR1, MSTN, ZNF677, B3GNT6, VAT1, DNAJC13, WDR31, LAPTM4B, NFATC3, SGSM2, LTBP3, CCL14, AMFR, RPS23, TMEM132A, TEKT3, PIGM, PRXL2A, TCIRG1, TECTB, FBLN1, CRBN, SACK1F, C1QTNF9, RNPEP, PGLS, PDLIM5, RIC3, FKBP15, VILL, HPN, LDLR, FHIP1A, EHMT2, RNF125, MCCC1, EIF4E2, RASSF6, RPL11, FLOT1, ZDHHC7, GNAL, POLD1, TNFRSF11A, SIRT5, IFT54, ODF2L, TMC4, CCT8, P2RX4, FLOT2, KRABD3, NCF4, LARGE1, USP49, HSPG2, UBE2Q2, COL14A1, PAEP, PFAS, MYOF, ODF2, GTPBP3, PIGS, RRP8, SYT17, PIGO, UBE2L6, BUB3, ADARB1, GGTA1, PAPSS1, GNPTG, RPGRIP1, SH3BP4, TOR1A, GANAB, ZNF672, NQO1, ECHDC3, ACSS1, ZNF613, TRIM5, OGFRL1, PACSIN2, MS4A8, CARM1, IL33, ZBED3, SQSTM1, LGI4, ITPRIPL2, HGSNAT, ITGA3, CAPN8, GADD45G, SH3YL1, TERF1, NUP98, B2M, SERPINB5, KAT2B, FGD4, GBGT1, ZFP30, NFIB, SERPINB6, PHLPP1, CXCL12, ARHGAP30, STAT5B, SLC6A16, KAT5, PON3, SC5D, TSTD1, SIN3B, ZNF177, DIS3L, IRGQ, MVB12B, LRPAP1, TMEM233, DHX32, DDX55, ENOPH1, CYP2U1, MRPL12, ANKLE2, STOX2, TMEM97, GCNT4, ENOSF1, NT5E, CCT6B, ZSCAN12, DUS1L, RDH13, ELOC, RNASEH2C, ERGIC3, DDX18, SCD5, TFF3, TMC6, SLC14A1, KLRK1, NT5C3B, NCAPG, RNASE1, ZG16B, FAM20A, OXLD1, GLRX5, CCDC184, SLC40A1, DDR2, LRRC20, ATP2B4, ARFIP1, ZBTB34, HARS2, TSPAN9, MTARC1, MISFA, SACM1L, BTN1A1, NECAP2, OCIAD2, SLC27A6, VPS39, GTPBP4, AGPAT2, TRIM16, CCNDBP1, MCM3AP, TM7SF2, FIZ1, CAMK4, PIK3C2B, ZNF692, LARP4B, SNRPF, ABCA6, LIPA, HCLS1, PFKM, SLC46A1, MKX, BABAM1, SHROOM3, FAM89A, PER2, SNRNP48, F2R, NSMAF, ARHGEF10L, KYAT3, NDRG2, FASTK, TXN2, TRIM44, TFB1M, PRKAG2, APIP, ITPRIPL1, PYGL, VRK3, CA6, C4A, ETFB, ABCB8, TSSK3, HPF1, TMEM132E, RAB17, DDR1, SCFD2, MAN1C1, UEVLD, SLC43A1, XDH, GZMB, IGSF9B, CYBA, LSM6, TSPAN15, LYST, POSTN, CUL2, RAPGEF5, RIPK3, IL10RB, TXNDC11, CBY1, RNF135, DBI, COQ2, ACKR2, PROM1, TMCO4, LFNG, MCC, APOA1, THRB, GSTA4, CMYA5, DPH3, LNX1, SPECC1, KNOP1, LNPEP, LMBR1, FBXW5, SLC5A1, EPHX1, PRELID3B, FBXL14, XRCC2, ATP5MG, CYFIP2, DEUP1, DCTN6, KCNH2, NMRAL1, FBXW8, FAM111B, TMEM132B, PPIE, TAT, EAF1, TRIM34, ATF6B, KBTBD11, MYO19, MRPL18, LRP11, FCGRT, ANKH, SLC4A2, ALPL, TRABD, USP6NL, CLN8, ULK4, CTSB, CELSR1, TMEM69, MAP3K8, H2AC11, FBXW2, GHDC, IQCK, ZFYVE16, CPXM2, S100B, SP100, LAMA3, ACTR1B, NSUN6, EIF3D, HSDL2, RAB3D, HYCC1, PCDHB11, PMS1, ACADSB, PPP6R2, GP2, GPANK1, CEP68, NT5C, SPATA7, IDUA, SCAPER, SLC25A10, PDHX, NADK2, UBD, TMPPE, SARAF, SPTAN1, NANOS1, PTPRM, APEX1, TLR6, NDUFA10, GDF10, RORC, MKRN2, LIG3, CAPS, RASGEF1C, PRKDC, MOCOS, THTPA, DECR1, CSTB, USP3, HSPA12A, TULP3, SPATA20, MYO5B, NISCH, ADAM17, TEDC1, POMK, PDZK1IP1, PROK1, SETD6, GSN, SLC37A1, KCNK1, HACD4, PCDHB8, HNRNPC, ABCF2, AKAP5, UROS, CCSAP, TMEM229B, SNAPC4, APBB1, RPL7, ACTR5, SBSPON, LARS1, SHISA3, NAPB, SARDH, CCDC149, SLC5A3, TRIM7, FOLR1, ERAP2, IFI35, ZBTB8B, ACSM1, BCAS1, TRIT1, LONRF2, EDC3, TRIM35, GINS3, H2BC3, AIG1, GGH, PYROXD1, MPP7, FAM151B, DHRS4, VAV1, PICALM, LSAMP, TARBP1, BPHL, RBPJ, NOS1, PLEKHA6, TTL, SBF1, APMAP, ACP1, ABCA5, GSDMB, UBB, TMEM176A, GTF3A, DNAJC6, FAU, CD7, CPPED1, CRYBG1, SLC10A7, PTGS1, SMC3, FAM184B, TGM2, RNF141, CYYR1, CACNA1H, PLAAT3, ANAPC16, FBLIM1, CAPN5, ASCC1, PPP1R15A, PARP11, PPP1R36, KCNJ2, CEACAM19, TTC9, KIF5B, SLC17A9, APOD, TCN2, ARHGEF39, GUCD1, DDOST, MIPEP, MFF, RAB4A, HMGCR, ZNF350, UBAP2, ENTR1, SYS1, PTPRJ, LCOR, FBXO40, TMEM14A, GPRC5C, TRIM25, GALNT1, NUDT8, CCDC25, FCAMR, KHDRBS3, PGLYRP1, CXCL11, GBP4, APRT, MTBP, WWP2, SERPINB8, SULT1B1, ZKSCAN8, EXTL1, YBEY, FUBP3, NAXE, FAM229A, LBP, PSMG4, CAVIN3, ALDH5A1, CD151, GATD3, CTC1, GSTT1, CHORDC1, ITGAE, POGK, NCAPH, ZNF311, PPM1K, CDIP1, GSTM2, STK3, MYO10, GBP5, CRYBA4, MUC20, FDXR, KARS1, G0S2, CCDC152, PFKFB2, ARHGAP28, ITSN1, NCOA4, CCDC194, AOC3, DOP1B, SLC31A2, FZD1, TUB, SRP68, IFT52, ATF6, PISD, METTL6, FBP1, FARP2, VLDLR, ICOSLG, AADAT, ABCG2, TTYH3, ATP8B1, PMP22, GIMAP7, PCDHGA2, SLC2A10, COA8, NAALAD2, GRAMD2B, TMEM106C, PTGDS, DAB2IP, PIGC, OOEP, USP36, CCS, SLC8B1, GLB1, GTF2A2, FCGR2A, TBC1D24, ATP10A, ORC6, RNH1, IRF5, ZNF226, TMEM45B, FHDC1, PHF20L1, FAM120B, TRAF3IP3, ZNF227, CIST1, TIPARP, RCN2, CYP4B1, ACER3, RNASE10, LMAN1, TRIM29, CAGE1, REPIN1, LVRN, SNTA1, LRBA, N4BP1, WASHC1, WRNIP1, PAIP2B, TMEM205, IRX6, FTL, ZAP70, APCDD1, GPA33, RGL1, ARSJ, BORCS8, FKBP1A, LINGO4, PANX2, SEC23B, PPFIBP2, GFRA2, SH3BP2, CRTAC1, CLDN8, SPATA3, KLHDC7A, LCP2, SCNN1A, NME1, SNX25, MFGE8, TRNT1, IDI1, ATP2B2, MED6, MEGF9, OCLN, SRPRA, SLC2A9, CYB5R2, FGR, ZNF33B, RNASE4, FYCO1, TMEM109, DEPTOR, SELENOP, HEBP1, ATP1A1, ARHGAP8, HSPA1A, EFHD2, RRP1B, FHOD3, GPATCH2, ACVR2B, FAS, MYSM1, LRRC2, TOM1, PTPRT, SLC35G1, LY96, SP140, NDRG4, SLC31A1, IAH1, PIGW, AZGP1, BDH1, IBTK, ANKRD29, MIEF1, GALNT15, BCAS4, ME3, SMCO4, ELAPOR1, NDUFV3, ERMARD, REPS1, RAB15, EPHX2, FAM229B, RAB22A, RNF150, CCDC137, SERINC1, SS18L2, TYK2, CNTN2, XRCC5, NAV2, SMARCD3, AKR1C4, RMI2, LIMK2, STX3, RHOU, IL20RB, CLSTN3, WWC1, THNSL2, FAM135A, TJP2, LCN2, ZNF45, BSPRY, TRAFD1, RNF215, ZKSCAN4, P2RX5, GINS1, IDNK, CD38, BCL2L15, SFRP1, ENDOD1, ZNF233, NCKAP5, SEMA4C, MRNIP, EFNA5, RIGI, MX1, RHOV, TRIM36, ADGRA2, MYLIP, TMEM154, TCF19, PSPH, ABCA9, LTF, LITAF, AARS1, TMPRSS2, TMEM150A, UNKL, PSAP, SLC7A5, HARS1, HMGN4, TTC3, TRIM68, CSF2RB, LGALS4, SLC39A11, CACFD1
Column: 12864_2022_9002_MOESM5_ESM.xlsx-AllGenes-Supplementary_Table_8_Genes_associating_with_the_putative_causal_variants_identified_in_this_paper
Caption: to a total of 1102 genes as differentially regulated in the dataset (Supplementary Table **8**)  Additional file 5: Supplementary Table 8. Genes associating with the putative causal variants identified in this paper

Paper: PMC9733386
